Paper: PMC11544643
Source: Rummagene, which extracts columns of genes from supplementary tables. Genes are given as human symbols even where the study used another organism, and not in the table's order.

Column: CCS3-18-e12046.nxml-TABLE_2-Genes
Genes (7): CASP10, CASP2, CASP3, CASP6, CASP7, CASP8, CASP9
